Source: Rummagene, which extracts columns of genes from supplementary tables. Genes are given as human symbols even where the study used another organism, and not in the table's order.

Genes (10): COXFA4L2, PKM, SERPINA1, ALDOA, AGT, APOE, SOX4, KRT8, KRT18, MDK
Column: mmc2.pdf-0-FN1

Paper: PMC10950590
